Source: Rummagene, which extracts columns of genes from supplementary tables. Genes are given as human symbols even where the study used another organism, and not in the table's order.

Genes (13): BMP2 BMP4 CD44 CTNNB1 ERCC2 KPNA2 NFKB1 PARP1 PTX3 RARA TNFSF11 VDR VIM
Column: 13046_2018_Article_920.nxml--Metastatic_site
Caption: with TFF1, RARA, BMP2, BMP4, VIM and TNSF11. These data are summarized in Table **6**  Metastatic genes correlated with miR-200b expression gene in DPBC and TNBC TCGA patientPearson RBrain metastasis markerPARP1Lung metastasis markerRARALiver metastasisERCC2Bone metastasisKPNA2BMP2BMP4VIMCD44PTX3TNFSF11CTNNB1NFKB1VDR

Paper: PMC6196003
